Paper: PMC10897438 (part 1 of 3)
Gene lists read by software from the paper's tables and supplementary files (Rummagene). Names were converted to human gene symbols, whatever the organism studied; row order is not kept.

Column: 41467_2024_45614_MOESM3_ESM.xlsx-Supplementary_Data_1-Supplementary_Data_1_List_of_marker_genes_in_each_cluster_shown_in_Figure_1f_and_g
Genes (1616): A2M, ABCA1, ABCA6, ABCC3, ABCG2, ABHD12, ABHD2, ABI1, ABL2, ABR, ABRACL, ACAA2, ACAT2, ACE, ACOT7, ACOT9, ACP5, ACSL1, ACSL3, ACSM5, ACTB, ACTG1, ACTN1, ADAM15, ADAM17, ADAM19, ADAP1, ADAP2, ADAR, ADCY7, ADD2, ADD3, ADGRB1, ADISSP, ADM, ADORA3, AEBP2, AFAP1, AFF4, AHNAK, AHR, AIDA, AIF1, AKAP1, AKAP12, AKAP5, AKIRIN1, AKIRIN2, AKT1S1, ALCAM, ALDH1A1, ALDH1A2, ALDH2, ALDH3A2, ALDH9A1, ALKBH7, ALOX15, ALOX5AP, AMPD2, ANGPT2, ANKRD12, ANKRD28, ANKRD33B, ANP32B, ANXA11, AP1B1, AP1S2, AP2A2, AP2M1, APBB1IP, APEX1, APOBEC3A, APOBEC3B, APOBEC3G, APOBR, APOC1, APOE, APOL1, APOL2, APOL3, APOL6, APPL2, AQP3, AQP9, ARAP2, ARFIP2, ARHGAP10, ARHGAP18, ARHGAP22, ARHGAP27, ARHGAP31, ARHGAP45, ARHGDIB, ARID1B, ARID3A, ARID5A, ARID5B, ARL4C, ARL5B, ARL8B, ARLN, ARMCX1, ARPIN, ARRDC4, ASAH1, ASAP1, ASCL2, ATF3, ATF5, ATG3, ATM, ATOSB, ATP1A1, ATP1B1, ATP2B1, ATP2B4, ATP6AP1, ATXN1, AVPI1, B4GALT1, B4GALT5, BAALC, BACE1, BASP1, BATF3, BAZ1A, BBLN, BBX, BCAP31, BCAR3, BCL2A1, BCL2L11, BCL3, BCL6, BCL7A, BEX4, BHLHE41, BIRC3, BLOC1S6, BLTP2, BLVRA, BLVRB, BLZF1, BMP2K, BNIP3, BRI3, BRI3BP, BRIP1, BST2, BTG1, BTG2, BTK, C1QA, C1QB, C1QC, C1orf122, C1orf162, C1orf54, C2, C21orf91, C3, C5AR1, C5orf15, C6orf62, C9orf72, CA2, CABIN1, CALHM6, CALM2, CALR, CALU, CAMK1, CAMK2D, CAP1, CAPG, CAPN2, CARD16, CARD9, CASP1, CASP4, CASP7, CAT, CAVIN3, CBLB, CBR1, CBR3, CCDC117, CCDC59, CCDC6, CCDC69, CCDC85B, CCL13, CCL14, CCL17, CCL18, CCL2, CCL20, CCL21, CCL22, CCL23, CCL24, CCL26, CCL3, CCL3L3, CCL4, CCL4L2, CCL5, CCL7, CCL8, CCND2, CCNG2, CCNH, CCNQ, CCNY, CCR1, CCR7, CCRL2, CCSER2, CD14, CD163, CD1A, CD1B, CD1C, CD1E, CD200R1, CD226, CD274, CD276, CD300E, CD300LF, CD33, CD36, CD37, CD38, CD4, CD40, CD44, CD47, CD48, CD52, CD59, CD63, CD68, CD69, CD74, CD80, CD81, CD82, CD83, CD84, CD86, CD9, CD93, CDA, CDC42EP3, CDC73, CDK2AP1, CEBPA, CEBPB, CEBPD, CELF1, CERK, CERS6, CES1, CFD, CFLAR, CGAS, CH25H, CHCHD10, CHCHD7, CHDH, CHEK2, CHI3L1, CHLSN, CHMP5, CHORDC1, CHST11, CIB1, CIITA, CISH, CITED2, CKB, CKLF, CLDN1, CLDN23, CLEC10A, CLEC12A, CLEC2B, CLEC4A, CLEC4E, CLEC4G, CLEC7A, CLIC2, CLIC4, CLN8, CLTC, CMKLR1, CMPK2, CNBP, CNDP2, CNN2, CNP, CNPY3, COLEC12, COLGALT1, CORO1A, CORO1B, COTL1, COX14, COXFA4L3, CPM, CPSF6, CPVL, CRABP2, CREB5, CREBRF, CREM, CRLF3, CRTAM, CRTAP, CSF1, CSF1R, CSF2RB, CST3, CSTA, CSTB, CTDSPL, CTNNAL1, CTNNBL1, CTNS, CTSB, CTSC, CTSD, CTSH, CTSL, CTSV, CTSZ, CTTNBP2, CXCL1, CXCL10, CXCL11, CXCL12, CXCL16, CXCL2, CXCL3, CXCL8, CXCL9, CXCR2, CXCR4, CXXC5, CYBA, CYBB, CYBRD1, CYP1B1, CYP27A1, CYRIA, CYTH4, CYTIP, DAB2, DAP, DAPP1, DBI, DCP1A, DCSTAMP, DCTPP1, DCUN1D3, DDX3X, DDX60, DDX60L, DENND11, DENND1B, DENND3, DENND4C, DENND5A, DESI1, DGKZ, DHRS11, DHRS2, DHRS4, DHRS9, DHTKD1, DHX58, DIAPH1, DICER1, DIPK1A, DLGAP4, DNAJA1, DNAJA4, DNAJB1, DNAJB11, DNAJB4, DNAJB6, DNAJC19, DNAJC5B, DNASE1L3, DNM1, DNMT1, DOCK10, DOCK4, DOCK8, DOK2, DOP1B, DPP9, DPYSL2, DRAM1, DTX3L, DUOX1, DUSP2, DUSP3, DUSP5, DYNLT1, EBP, ECH1, ECM1, EDEM1, EEF1A1, EEF1B2, EEF1D, EEF2, EEF2K, EFHD2, EGLN3, EGR1, EGR2, EHD4, EI24, EID1, EIF2AK2, EIF3E, EIF3F, EIF3G, EIF3K, EIF3L, EIF4A1, EIF4A2, EIF4B, EIF4EBP1, EIF4G1, EMC3, EML4, EMP3, ENDOG, ENHO, ENTPD1, EPB41L2, EPN2, EPOP, EPS15, EPSTI1, ERAP2, ERBIN, ERICH1, ERP29, ESF1, ESRRA, ETV3, ETV7, EVI2A, EVI2B, EVI5, EVL, EXT1, F13A1, FABP3, FABP4, FABP5, FADS1, FAM107B, FAM110B, FAM111A, FAM177A1, FAM20C, FAM241A, FAM53C, FAM89B, FBP1, FCER1A, FCER2, FCHO1, FDX1, FES, FFAR2, FGD2, FGD4, FGL2, FGR, FHL1, FHOD1, FLNA, FLNB, FLT1, FLVCR2, FNBP1, FNBP4, FNDC3A, FNDC3B, FOLR2, FOSL2, FOXN2, FOXQ1, FPR1, FPR3, FRAT2, FRMD3, FRMD4A, FSCN1, FTH1, FUCA1, FURIN, FXYD6, FYB1, FYTTD1, FZD4, G0S2, G6PD, GADD45B, GADD45G, GALM, GALNT12, GALNT18, GAPDH, GAS2L3, GAS7, GATM, GBP1, GBP2, GBP4, GBP5, GBP7, GCH1, GCHFR, GCLC, GCNT1, GDF15, GFOD1, GFRA2, GGCT, GGT5, GIGYF2, GIMAP7, GK, GLCCI1, GLIPR1, GLIPR2, GLMP, GLRX, GM2A, GMPR, GNAQ, GNB2, GNB4, GNPDA1, GPAT3, GPBAR1, GPCPD1, GPD2, GPNMB, GPR132, GPR137B, GPR146, GPR155, GPR183, GPR35, GPRIN3, GPT, GPX1, GPX3, GRAMD1B, GRB10, GRB2, GRIN3A, GRK3, GRK6, GSN, GSTK1, GSTM3, GSTO1, GTF2B, GUSB, H1-10, H2AJ, H2AZ1, H3-3B, H6PD, HAGH, HAPLN3, HARS1, HAVCR2, HBEGF, HCAR2, HCK, HCST, HEG1, HELZ2, HERC5, HERC6, HERPUD1, HES4, HES6, HESX1, HEXB, HIPK2, HIVEP3, HK2, HLA-B, HLA-DMB, HLA-DPA1, HLA-DPB1, HLA-DQA1, HLA-DQA2, HLA-DQB1, HLA-DRB1, HLA-DRB5, HLA-E, HLA-F, HMG20B, HMGA1, HMGN1, HMGN2, HMGN3, HMOX1, HMOX2, HNRNPAB, HOMER2, HOOK3, HRH1, HRH2, HS3ST2, HSCB, HSD11B1, HSD3B7, HSP90AA1, HSPA1A, HSPA1B, HSPA5, HSPBP1, HSPH1, HVCN1, HYCC1, IARS2, ICAM1, ICAM3, ID2, ID3, IDO1, IDO2, IER3, IER5L, IFI16, IFI27, IFI35, IFI44, IFI44L, IFI6, IFIH1, IFIT1, IFIT2, IFIT3, IFITM2, IFITM3, IFNA1, IFNA8, IFNB1, IFNGR1, IFNGR2, IFNL1, IFNW1, IGFBP4, IGSF6, IKBKE, IL10RA, IL12A, IL16, IL17RB, IL18BP, IL1B, IL1R1, IL1R2, IL1RAP, IL1RN, IL27, IL27RA, IL32, IL4I1, IL6, IL7R, INHBA, INTS3, IPCEF1, IQGAP1, IQGAP2, IRAK2, IRF1, IRF2, IRF2BP2, IRF4, IRF7, IRF8, ISCA1, ISG15, ISG20, ISOC1, ITGA2B, ITGA5, ITGAE, ITGAM, ITGB1, ITGB2, ITM2B, ITPKB, ITPRIPL1, IVNS1ABP, JAK2, JAKMIP2, JAML, JAZF1, JPT1, JUN, JUND, JUP, KCNAB2, KCNE1, KCNJ2, KCNK6, KCNN4, KCTD12, KCTD6, KDM6A, KDM6B, KDM7A, KIAA0040, KIAA0930, KIAA1671, KIF22, KIF2A, KLF4, KLF6, KLHL24, KLRD1, KMT2C, KMT2E, KPNB1, KTN1, KYNU, LACC1, LAIR1, LAMA3, LAMP1, LAMP3, LAP3, LASP1, LATS2, LCP1, LCP2, LDHA, LGALS3, LGALS3BP, LGALS9, LGMN, LIG1, LILRA2, LILRB1, LILRB2, LILRB3, LILRB4, LIMA1, LIMD2, LIMK1, LIPA, LITAF, LMBR1L, LMO2, LPAR6, LPCAT2, LPIN2, LPL, LPP, LPXN, LRFN4, LRIF1, LRP1, LRP11, LRPAP1, LRRC25, LRRC4, LRRK1, LSP1, LST1, LTA, LTA4H, LY6E, LY75, LYN, LYPLA1, LYSET, LYSMD2, LYST, LYZ, MACF1, MAF, MAF1, MAFB, MAFF, MAN1C1, MAN2A1, MANF, MAOA, MAP1A, MAP1S, MAP2K3, MAP3K1, MAP3K11, MAP3K13, MAP3K14, MAP3K5, MAP4K4, MAPKAPK3, MARCKS, MARK2, MASTL, MAT2A, MATK, MBP, MCEMP1, MCOLN1, MCOLN2, MCOLN3, MCTP1, MCUR1, MDFIC, MDH1, MEGF9, MESD, METRNL, METTL9, MFSD12, MFSD6, MGAT1, MGAT4B, MGLL, MGST1, MIA3, MID1IP1, MIEF1, MIS18BP1, MITF, MKNK1, MLXIP, MMP12, MMP9, MNDA, MOB1B, MOB3B, MOB3C, MOSPD1, MOV10, MPEG1, MPG, MPP1, MRAS, MRC1, MREG, MRPL12, MRPL3, MRPL34, MRPL4, MRPS34, MRTO4, MS4A4A, MS4A6A, MS4A7, MSC, MSR1, MSRB1, MT2A, MTHFR, MVP, MX1, MX2, MXD1, MXD4, MYADM, MYC, MYCBP2, MYD88, MYDGF, MYH9, MYL6, MYL9, MYO18A, MYO1C, MYO1F, MYO1G, MYO5A, MYOF, MZT2A, N4BP1, NAA25, NAAA, NABP1, NACA, NADK, NAGK, NAGPA, NAIP, NAMPT, NAV2, NBN, NCAPH, NCEH1, NCF1, NCF2, NCF4, NCKAP1L, NCOA1, NCOA4, NCOR2, NDRG2, NDUFB6, NDUFB9, NDUFS5, NECTIN2, NEK6, NEMP1, NEURL3, NEXN, NFATC3, NFE2L2, NFE2L3, NFIC, NFIL3, NFIX, NFKB1, NFKBIA, NFKBIZ, NFXL1, NHLRC3, NIBAN1, NIBAN2, NINJ1, NISCH, NLN, NMD3, NME1, NMI, NOP10, NOP53, NPEPPS, NPL, NPM1, NPR1, NR3C1, NR4A3, NRP1, NT5C3A, NTAN1, NUB1, NUCLEOLIN, NUDT16, NUP214, NUPR1, NXF1, OAS1, OAS2, OAS3, OASL, OAZ2, ODF2L, OGFRL1, OLR1, OPN3, OPTN, ORAI3, OSBPL1A, OTOA, OTUD1, OTULINL, OXA1L, P2RX4, P2RX7, P2RY1, P2RY13, P2RY6, P3H2, PALLD, PARP12, PARP14, PCGF5, PCID2, PCM1, PCNX1, PCSK5, PDCD1LG2, PDCD4, PDE3B, PDE4DIP, PDGFA, PDGFC, PDHB, PDLIM2, PDLIM4, PDLIM7, PEAK1, PELI1, PFKP, PGAM1, PGP, PHACTR2, PHACTR4, PHB2, PHF11, PHF20L1, PHLDA1, PHLDA2, PHLDA3, PHTF2, PI4K2A, PI4K2B, PIAS2, PICALM, PIK3AP1, PIM1, PIM3, PLA2G4C, PLA2G7, PLAAT3, PLAAT4, PLAU, PLAUR, PLCB2, PLCG2, PLEC, PLEK, PLEK2, PLEKHA4, PLEKHA5, PLEKHO1, PLIN2, PLPP3, PLSCR1, PLXDC2, PLXNB2, PMAIP1, PML, PNISR, PNP, PNPLA6, PNPT1, PNRC1, POGLUT1, POLR2J3, POLR2L, POLR3G, PON2, POR, PPA1, PPARG, PPFIBP1, PPIC, PPM1G, PPM1K, PPM1L, PPM1M, PPP1R14A, PPP1R14B, PPP1R15A, PPP1R16A, PPP1R18, PPP1R9B, PPT1, PRAG1, PRAM1, PRCP, PRDM1, PRDM11, PRDM12, PRKAR1A, PRPF40A, PRPS1, PRXL2A, PSMA2, PSMA4, PSMB9, PSME1, PSME2, PSTPIP1, PSTPIP2, PTAFR, PTEN, PTGER2, PTGER4, PTGIR, PTGS2, PTP4A2, PTPN13, PTPN6, PTPN7, PTPRC, PTPRE, PTPRJ, PTPRO, PTX3, PUM2, PXDC1, PXK, PYCARD, QKI, QPCT, QPRT, QSOX1, RAB10, RAB11FIP1, RAB11FIP4, RAB30, RAB32, RAB33A, RAB42, RAB5A, RAB7A, RAB7B, RAB8B, RABEPK, RABGAP1L, RAC2, RACK1, RALB, RAMP1, RANBP3L, RAP1A, RAP2A, RAP2B, RAPGEF1, RAPGEF2, RAPH1, RASA4, RASAL2, RASGEF1B, RASSF4, RB1, RBBP6, RBCK1, RBMS1, RBPJ, REEP5, REL, RELA, RELB, REPIN1, RESF1, REST, REV3L, RFK, RFTN1, RGCC, RGL1, RGS1, RGS12, RGS14, RHEBL1, RHOB, RHOC, RHOF, RHOG, RIGI, RIN2, RIPK1, RIPK2, RIPOR2, RNASE1, RNASE11, RNASE12, RNASE13, RNASE6, RNF114, RNF144B, RNF149, RNF166, RNF19A, RNF19B, RNF213, RNPEPL1, ROGDI, RORB, RPL10, RPL10A, RPL13, RPL13A, RPL15, RPL18, RPL18A, RPL19, RPL21, RPL23, RPL26, RPL29, RPL3, RPL32, RPL35A, RPL36A, RPL37A, RPL39, RPL4, RPL5, RPL6, RPL7, RPL7A, RPL8, RPS10, RPS12, RPS13, RPS14, RPS15, RPS15A, RPS16, RPS18, RPS19, RPS19BP1, RPS2, RPS23, RPS27A, RPS3, RPS3A, RPS4X, RPS4Y1, RPS5, RPS6, RPS6KA1, RPS6KC1, RPS7, RRAGD, RRBP1, RREB1, RRP1B, RRS1, RSAD2, RSKR, RSRP1, RTCB, RTN4, RTP4, RUFY3, RUNX3, RXRA, RYK, S100A13, S100A4, S100A8, S100A9, S1PR4, SAMD1, SAMD11, SAMD4A, SAMD9, SAMD9L, SAMM50, SAMSN1, SAR1A, SASH1, SASH3, SAT1, SAV1, SCARB1, SCARB2, SCIMP, SCIN, SCN9A, SDC2, SDC4, SDCBP, SDF2L1, SDS, SEC11A, SEC14L1, SECTM1, SELENOO, SELENOP, SEMA4A, SEPHS2, SERINC5, SERPINA1, SERPINA11, SERPINA12, SERPINB9, SERPINE1, SERPING1, SET, SFPQ, SFT2D2, SGK1, SGTB, SH3BGRL3, SH3BP2, SH3BP5, SHFL, SIDT2, SIGLEC1, SIGLEC10, SIGLEC11, SIGLEC12, SIGLEC14, SINHCAF, SLA, SLA2, SLAMF1, SLAMF7, SLAMF9, SLC11A2, SLC12A7, SLC12A9, SLC16A3, SLC1A3, SLC1A5, SLC20A1, SLC25A29, SLC25A3, SLC25A31, SLC25A32, SLC25A48, SLC25A5, SLC25A51, SLC25A6, SLC26A11, SLC27A3, SLC29A3, SLC2A13, SLC2A6, SLC35E3, SLC38A5, SLC38A6, SLC39A10, SLC39A6, SLC39A8, SLC3A2, SLC40A1, SLC41A2, SLC44A1, SLC46A3, SLC4A7, SLC5A3, SLC6A12, SLC7A11, SLC7A7, SLC7A8, SLC8A1, SLCO2B1, SLFN5, SMCHD1, SMCO4, SNAI3, SNIP1, SNRNP25, SNX10, SNX18, SNX29, SNX5, SNX6, SOAT1, SOCS1, SOCS3, SOD2, SORT1, SOX4, SP100, SP110, SP140, SPAG9, SPATA13, SPATS2L, SPG21, SPHK1, SPI1, SPINK1, SPINK13, SPINK14, SPINT1, SPINT2, SPN, SPOCD1, SPP1, SPPL2A, SPRED1, SPSB1, SPTAN1, SQOR, SRC, SRD5A3, SRGAP1, SRGAP2, SRGAP2C, SRGN, SRI, SRPK2, SRSF9, SSB, SSBP3, SSBP4, ST13, ST14, ST3GAL1, ST3GAL5, ST6GAL1, ST6GALNAC6, ST8SIA4, STAB1, STAP1, STARD7, STAT1, STAT2, STAT5A, STEAP4, STIP1, STK17A, STK32C, STK4, STMN1, STOM, STX11, STX7, SUB1, SUCNR1, SULF2, SVIL, SYK, SYNE3, SYNGR1, SYNGR2, SYTL1, TAGLN2, TANK, TAP1, TAP2, TAPT1, TASL, TBC1D10C, TBC1D14, TBC1D2, TBL1X, TBL1XR1, TCF4, TCHH, TCIRG1, TDRD3, TECR, TENT2, TENT5A, TEX264, TFEC, TFR2, TFRC, TGFBI, TGFBR1, TGFBR2, TGM2, THBD, THEMIS2, TIAM1, TIFAB, TIMP2, TIMP3, TJP2, TKT, TKTL1, TLE1, TLE4, TLE5, TLNRD1, TLR2, TLR4, TM4SF19, TMC6, TMCC3, TMEM106A, TMEM123, TMEM134, TMEM219, TMEM236, TMEM268, TMEM273, TMEM37, TMEM50A, TMEM91, TMPRSS13, TMT1A, TNF, TNFAIP2, TNFAIP3, TNFAIP6, TNFAIP8, TNFRSF11A, TNFRSF1A, TNFRSF4, TNFRSF9, TNFSF10, TNFSF13B, TNFSF14, TNFSF15, TNIK, TNIP1, TNIP3, TNKS, TNRC18, TNRC6B, TOB1, TOMM40, TOMM5, TOP1, TPM1, TPM4, TRABD, TRABD2A, TRADD, TRAF1, TRAF3IP3, TRAF5, TRAFD1, TRAM2, TRANK1, TREM2, TRIM14, TRIM25, TRIM5, TRIM51, TRIM56, TRPS1, TRPV2, TSPAN4, TTC3, TTC31, TTC32, TTC39B, TTC9C, TTL, TUBA1A, TUBA1B, TUBA1C, TUBA4A, TUBB, TUBB2A, TUBB6, TWF2, TXN, TXNDC17, TXNIP, TYMP, UBA6, UBAC1, UBB, UBE2D3, UBE2E1, UBE2L6, UBE2R2, UBE2S, UBE2Z, UBN2, UBR4, UBR5, UCP2, UGP2, UNC5C, UPP1, UQCC5, UQCRC2, USF2, USP18, USP8, VAMP5, VAPA, VASH1, VCL, VCPIP1, VEGFB, VIM, VMP1, WARS1, WARS2, WDFY2, WDFY4, WDR1, WFS1, WIPF1, WNT5B, WSB1, WTAP, WWC2, WWP1, XAF1, XBP1, XRN1, YIPF4, YPEL2, YPEL3, YWHAG, YWHAH, ZBED1, ZBTB4, ZBTB43, ZBTB7A, ZC3H12C, ZC3HAV1, ZCCHC13, ZCCHC2, ZEB2, ZFAND5, ZFP36, ZFP36L1, ZFP36L2, ZFYVE16, ZNF207, ZNF366, ZNF503, ZNF618, ZNF652, ZNF704, ZNF706, ZNFX1, ZYX

Column: 41467_2024_45614_MOESM7_ESM.xlsx-Pathways-Unnamed_1
Genes (369): ANAPC1, ANAPC10, ANAPC11, ANAPC13, ANAPC2, ANAPC4, ANAPC5, ANAPC7, AREL1, ARIH2, ASB1, ASB10, ASB11, ASB12, ASB13, ASB14, ASB15, ASB16, ASB17, ASB18, ASB2, ASB3, ASB4, ASB5, ASB6, ASB7, ASB8, ASB9, ATG7, B2M, BCAP31, BLMH, BTBD1, BTBD6, BTK, BTRC, CALR, CANX, CBLB, CBLL2, CCNF, CD14, CD207, CD36, CDC16, CDC20, CDC23, CDC26, CDC27, CDC34, CHUK, CTSL, CTSS, CTSV, CUL1, CUL2, CUL3, CUL5, CUL7, CYBA, CYBB, DCAF1, DET1, DTX3L, DZIP3, ELOB, ELOC, ERAP1, ERAP2, FBXL12, FBXL13, FBXL14, FBXL15, FBXL16, FBXL18, FBXL19, FBXL20, FBXL22, FBXL3, FBXL4, FBXL5, FBXL7, FBXL8, FBXO10, FBXO11, FBXO15, FBXO17, FBXO2, FBXO21, FBXO22, FBXO27, FBXO30, FBXO31, FBXO32, FBXO4, FBXO40, FBXO41, FBXO44, FBXO6, FBXO7, FBXO9, FBXW10, FBXW11, FBXW12, FBXW2, FBXW4, FBXW5, FBXW7, FBXW8, FBXW9, FCGR1A, FZR1, GAN, GLMN, HACE1, HECTD1, HECTD2, HECTD3, HECW2, HERC1, HERC2, HERC3, HERC4, HERC5, HERC6, HLA-A, HLA-B, HLA-C, HLA-E, HLA-F, HLA-G, HSPA5, HUWE1, IKBKB, IKBKG, ITCH, ITGAV, ITGB5, KBTBD13, KBTBD6, KBTBD7, KBTBD8, KCTD6, KCTD7, KEAP1, KLHL11, KLHL13, KLHL2, KLHL20, KLHL21, KLHL22, KLHL25, KLHL3, KLHL41, KLHL42, KLHL5, KLHL9, LMO7, LNPEP, LNX1, LONRF1, LRR1, LRRC41, LRSAM1, LTN1, LY96, MEX3C, MGRN1, MIB2, MKRN1, MRC1, MRC2, MYD88, MYLIP, NCF1, NCF2, NCF4, NEDD4, NEDD4L, NPEPPS, PDIA3, PJA1, PJA2, PRKN, PSMA1, PSMA2, PSMA3, PSMA4, PSMA5, PSMA6, PSMA7, PSMA8, PSMB1, PSMB10, PSMB11, PSMB2, PSMB3, PSMB4, PSMB5, PSMB6, PSMB7, PSMB8, PSMB9, PSMC1, PSMC2, PSMC3, PSMC4, PSMC5, PSMC6, PSMD1, PSMD10, PSMD11, PSMD12, PSMD13, PSMD14, PSMD2, PSMD3, PSMD4, PSMD5, PSMD6, PSMD7, PSMD8, PSMD9, PSME1, PSME2, PSME3, PSME4, PSMF1, RBBP6, RBCK1, RBX1, RCHY1, RLIM, RNF111, RNF114, RNF115, RNF123, RNF126, RNF130, RNF138, RNF14, RNF144B, RNF182, RNF19A, RNF19B, RNF213, RNF217, RNF220, RNF25, RNF34, RNF4, RNF41, RNF6, RNF7, RPS27A, SAR1B, SEC13, SEC22B, SEC23A, SEC24A, SEC24B, SEC24C, SEC24D, SEC31A, SEC61A1, SEC61A2, SEC61B, SEC61G, SEM1, SH3RF1, SIAH1, SIAH2, SKP1, SKP2, SMURF1, SMURF2, SNAP23, SOCS1, SOCS3, SPSB1, SPSB2, SPSB4, STUB1, STX4, TAP1, TAP2, TAPBP, THOP1, TIRAP, TLR1, TLR2, TLR4, TLR6, TPP2, TRAF7, TRAIP, TRIM11, TRIM21, TRIM32, TRIM36, TRIM37, TRIM39, TRIM4, TRIM41, TRIM50, TRIM63, TRIM69, TRIM71, TRIM9, TRIP12, UBA1, UBA3, UBA5, UBA52, UBA6, UBA7, UBAC1, UBB, UBC, UBE2A, UBE2B, UBE2C, UBE2D1, UBE2D2, UBE2D3, UBE2D4, UBE2E1, UBE2E2, UBE2E3, UBE2F, UBE2G1, UBE2G2, UBE2H, UBE2J1, UBE2J2, UBE2K, UBE2L3, UBE2L6, UBE2M, UBE2N, UBE2O, UBE2Q1, UBE2Q2, UBE2R2, UBE2S, UBE2U, UBE2V1, UBE2V2, UBE2W, UBE2Z, UBE3A, UBE3B, UBE3C, UBE3D, UBE4A, UBOX5, UBR1, UBR2, UBR4, UFL1, UNKL, VAMP3, VAMP8, VHL, WSB1, WWP1, ZBTB16, ZNRF1, ZNRF2

Column: 41467_2024_45614_MOESM7_ESM.xlsx-Pathways-Unnamed_2
Genes (126): ACTR10, ACTR1A, ACTR1B, AP1B1, AP1G1, AP1M1, AP1M2, AP1S1, AP1S2, AP1S3, AP2A1, AP2A2, AP2B1, AP2M1, AP2S1, ARF1, CANX, CAPZA1, CAPZA2, CAPZA3, CAPZB, CD74, CENPE, CLTA, CLTC, CTSA, CTSB, CTSC, CTSD, CTSE, CTSF, CTSH, CTSK, CTSL, CTSO, CTSS, CTSV, DCTN1, DCTN2, DCTN3, DCTN4, DCTN5, DCTN6, DNM1, DNM2, DNM3, DYNC1H1, DYNC1I1, DYNC1I2, DYNC1LI1, DYNC1LI2, DYNLL1, DYNLL2, HLA-DMA, HLA-DMB, HLA-DOA, HLA-DOB, HLA-DPA1, HLA-DPB1, HLA-DQA1, HLA-DQA2, HLA-DQB1, HLA-DQB2, HLA-DRA, HLA-DRB1, HLA-DRB3, HLA-DRB4, HLA-DRB5, IFI30, KIF11, KIF15, KIF18A, KIF20A, KIF22, KIF23, KIF26A, KIF2A, KIF2B, KIF2C, KIF3A, KIF3B, KIF3C, KIF4A, KIF4B, KIF5A, KIF5B, KIFAP3, KLC1, KLC2, KLC3, KLC4, LAG3, LGMN, OSBPL1A, RAB7A, RACGAP1, RILP, SAR1B, SEC13, SEC23A, SEC24A, SEC24B, SEC24C, SEC24D, SEC31A, SH3GL2, SPTBN2, TUBA1A, TUBA1B, TUBA1C, TUBA3C, TUBA3D, TUBA3E, TUBA4A, TUBA4B, TUBA8, TUBAL3, TUBB1, TUBB2A, TUBB2B, TUBB3, TUBB4A, TUBB4B, TUBB6, TUBB8, TUBB8B

Column: 41467_2024_45614_MOESM7_ESM.xlsx-Pathways-Unnamed_3
Genes (43): AGER, AXL, AZI2, BATF, BATF2, BATF3, BLK, CAMK4, CCL19, CCR7, CEBPB, CSF2, DCSTAMP, DHRS2, F2RL1, FCGR2B, FLT3, GAS6, GATA1, HLA-B, HLA-G, HMGB1, IL4, IRF4, LGALS9, LILRB1, LILRB2, LTBR, LYN, NOTCH2, PRTN3, PSEN1, RBPJ, RELB, SPI1, TGFBR2, TMEM176A, TMEM176B, TRAF6, TREM2, TRPM2, UBD, ZBTB46

Column: 41467_2024_45614_MOESM7_ESM.xlsx-Pathways-Unnamed_4
Genes (29): BATF, BATF2, BATF3, CAMK4, CD2, CLEC4D, CSF2, DCSTAMP, DHRS2, DOCK2, FLT3LG, HAVCR2, HMGB1, IL10, IL4, IRF4, LTBR, NOTCH2, PSEN1, PYCARD, RBPJ, RELB, SLAMF1, SPI1, STARD7, TGFBR2, TRAF6, TSPAN32, UBD

Column: 41467_2024_45614_MOESM7_ESM.xlsx-Pathways-Unnamed_5
Genes (563): AAK1, ABCA1, ABCA2, ABCA7, ABL1, ABL2, ACHE, ACKR2, ACKR3, ACKR4, ACTB, ACTG1, ACTN4, ADGRB1, ADM, ADRB2, AGER, AHI1, AHSG, AIF1, ALB, ALOX15, AMBP, AMN, AMPH, ANGPT1, ANK2, ANKFY1, ANKRD13A, ANKRD13B, ANKRD13D, ANO6, ANXA2, AP1G1, AP1G2, AP1S1, AP2A1, AP2A2, AP2B1, AP2M1, AP2S1, AP3M1, AP3M2, AP4E1, APELA, APLN, APLP1, APOA1, APOA5, APOB, APOBR, APOC1, APOC2, APOC3, APOE, APOL1, APP, APPL1, APPL2, ARC, ARF1, ARF6, ARFGAP1, ARHGAP12, ARHGAP25, ARHGAP27, ARR3, ARRB1, ARRB2, ASGR1, ASGR2, ATAD1, ATP6V1H, ATP9A, ATP9B, ATXN2, AXL, B2M, BCL2L1, BECN1, BICD1, BIN1, BIN2, BIN3, BLTP1, BMP2K, BTBD8, BTBD9, C3, C9orf72, CACNG2, CACNG3, CACNG4, CACNG5, CACNG7, CACNG8, CALCRL, CALM3, CALR, CALY, CANX, CAP1, CARMIL1, CAV1, CAV2, CAV3, CBL, CBLL1, CCL19, CCL21, CD14, CD151, CD163, CD163L1, CD177, CD207, CD209, CD22, CD2AP, CD300A, CD36, CD5, CD5L, CD6, CD63, CD81, CD9, CDC42, CDH13, CDK5, CEACAM1, CEL, CFI, CLEC10A, CLEC4F, CLEC4M, CLEC7A, CLEC9A, CLINT1, CLIP3, CLN3, CLTA, CLTB, CLTC, CLTCL1, CLU, CNTN2, COLEC11, COLEC12, CSNK1E, CSNK1G1, CSNK1G2, CSNK1G3, CTSL, CTTN, CUBN, CXCL16, CXCL8, CXCR1, CXCR2, CYTH2, DAB2, DBNL, DENND1A, DENND1B, DENND1C, DGKD, DGKQ, DKK1, DLG4, DLL1, DMBT1, DNAJC13, DNAJC6, DNER, DNM1, DNM1L, DNM2, DNM3, DOCK1, DOCK2, DPYSL2, DRD2, DRD3, DRD4, EEA1, EEF2K, EFNB2, EGF, EHBP1, EHD1, EHD2, EHD3, EHD4, ELMO1, ENDOU, ENPP1, ENPP2, ENTHD1, EPHA3, EPN1, EPN2, EPN3, EPS15, EPS15L1, EQTN, ESYT2, EZR, F2RL1, FCER1G, FCGR1A, FCGR2B, FCHO1, FCHO2, FCHSD2, FCN1, FCN2, FCN3, FKBP15, FLOT1, FMR1, FNBP1, FNBP1L, FOLR1, FOLR2, FPR2, GAK, GAPVD1, GATA2, GHR, GPC3, GPR107, GRB2, GREM1, GRIA1, GRK2, GRK3, GRK4, GSG1L, GSN, GTF2H2, GULP1, H1-1, HAVCR1, HBA1, HBA2, HBB, HEATR5A, HEATR5B, HFE, HHIPL1, HIP1, HIP1R, HNRNPK, HOOK2, HP, HPCA, HPR, HPX, HRAS, HSP90AA1, HSP90B1, HSPG2, HSPH1, HTR1B, HTR2B, HYOU1, IGF2R, IGL, IGLL1, IGLL5, IL10RA, IL4, ILDR1, INPP5F, INPPL1, INSR, ITGA2, ITGA4, ITGAM, ITGB1, ITGB2, ITGB3, ITSN1, ITSN2, JCHAIN, JMJD6, LDLR, LDLRAD3, LDLRAP1, LGALS3, LGALS3BP, LILRB1, LMBR1L, LOC102723407, LOC102724971, LOXL2, LOXL3, LOXL4, LRP1, LRP10, LRP12, LRP1B, LRP2, LRP3, LRP4, LRP5, LRP6, LRP8, LRPAP1, LRRK2, LRRTM1, LRRTM2, LRSAM1, LY75, M6PR, MAGI2, MAPK1, MAPK3, MAPKAPK2, MAPKAPK3, MARCHF2, MARCHF3, MARCO, MASP1, MCTP1, MEGF10, MFGE8, MIA3, MIB1, MICALL1, MKLN1, MLC1, MRC1, MRC2, MSR1, MTMR2, MTMR6, MTMR9, MX1, MX2, MYH9, MYO1E, MYO6, NCKAP1L, NECAB2, NECAP1, NECAP2, NEDD4, NEDD4L, NEURL1B, NLGN1, NLGN2, NLGN3, NLGN4X, NLGN4Y, NME1, NOSTRIN, NPC1, NR1H2, NR1H3, NTF3, NUMB, OLR1, OPHN1, PACSIN1, PACSIN2, PACSIN3, PCSK9, PDLIM7, PEAR1, PGBD1, PI4KB, PICALM, PICK1, PIK3C2A, PIK3C3, PIK3CB, PIK3CG, PIKFYVE, PIP5K1C, PLA2R1, PLCG2, PPARG, PPP3CA, PPP3CB, PPP3CC, PPT1, PRG4, PRKD1, PROM2, PRSS12, PSTPIP1, PTPN1, PYCARD, RAB17, RAB1A, RAB21, RAB22A, RAB27B, RAB31, RAB34, RAB4A, RAB4B, RAB5A, RAB5B, RAB5C, RAB7A, RABEP1, RABEP2, RABEPK, RABGAP1L, RABGEF1, RAC1, RAC2, RALBP1, RAMP1, RAMP2, RAMP3, REPS1, REPS2, RHOBTB1, RHOBTB2, RHOG, RHOH, RHOJ, RHOQ, RHOU, RHOV, RIN1, RIN2, RIN3, RINL, RIT2, ROCK1, RSPO1, RUBCN, RUFY1, RUFY2, SAA1, SAG, SCAMP5, SCARA3, SCARA5, SCARB1, SCARB2, SCARF1, SCARF2, SCART1, SCGB3A2, SCRIB, SCYL2, SDCBP, SELE, SERPINE1, SFRP4, SFTPD, SGIP1, SH3BP1, SH3BP4, SH3GL1, SH3GL2, SH3GL3, SH3KBP1, SHH, SIGLEC1, SLC17A7, SLC2A4, SLC9B2, SMAP1, SNAP25, SNAP91, SNCA, SNCB, SNCG, SNX1, SNX10, SNX12, SNX17, SNX18, SNX2, SNX33, SNX5, SNX9, SORL1, SORT1, SPARC, SPHK1, SRC, SRL, SSC4D, SSC5D, STAB1, STAB2, STAP1, STEAP2, STON1, STON2, STX1A, STX1B, SYK, SYNJ1, SYNJ2, SYNJ2BP, SYNRG, SYP, SYT1, SYT11, SYT2, SYT4, SYT5, SYT7, SYT8, TBC1D5, TF, TFR2, TFRC, TGFBR2, THBS1, TMEM108, TMPRSS13, TMPRSS15, TMPRSS2, TMPRSS3, TMPRSS4, TMPRSS5, TNK2, TOM1, TOR1A, TPCN2, TREM2, TRIP10, TSC2, TSG101, TUB, TULP1, UBE3A, UBQLN2, UNC119, USP20, USP33, USP46, VAMP2, VAMP4, VAMP7, VEGFA, VLDLR, VPS28, VTN, WASF1, WASF2, WASL, WDR54, WNT3A, WNT5A, XKR4, XKR5, XKR6, XKR7, XKR8, XKR9, ZFYVE16, ZFYVE9

Column: 41467_2024_45614_MOESM7_ESM.xlsx-Pathways-Unnamed_6
Genes (274): ABCA1, ABCA7, ABI1, ABL1, ABR, ACTB, ACTG1, ACTR2, ACTR3, ADGRB1, ADIPOQ, ADORA1, ADORA2A, AHSG, AIF1, ALOX15, ANO6, ANXA1, ANXA11, ANXA3, APOA1, APOA2, APPL1, APPL2, ARHGAP12, ARHGAP25, ARPC1A, ARPC1B, ARPC2, ARPC3, ARPC4, ARPC5, ATG3, ATG5, AXL, AZU1, BAIAP2, BCR, BIN2, BLTP1, BRK1, C2, C3, C4A, C4B, C4BPA, C4BPB, CALR, CAMK1D, CCL2, CCR2, CD14, CD247, CD300A, CD300LF, CD302, CD36, CD3G, CD47, CD93, CDC42, CDC42SE1, CDC42SE2, CEACAM4, CEBPE, CLEC7A, CLN3, COLEC12, CORO1A, CORO1C, CRK, CRP, CSK, CYBA, CYFIP1, CYFIP2, DNM2, DOCK1, DOCK2, DYSF, EIF2AK1, ELANE, ELMO1, ELMO2, ELMO3, F2RL1, FCER1G, FCGR1A, FCGR2A, FCGR2B, FCGR3A, FCN1, FCN2, FCN3, FER1L5, FGR, FPR2, FYN, GAS6, GATA2, GRB2, GSN, GULP1, HAVCR1, HCK, HMGB1, HSP90AA1, HSP90AB1, ICAM3, ICAM5, IFNG, IGL, IGLL1, IGLL5, IL15, IL15RA, IL1B, IL2RB, IL2RG, IRF8, ITGA2, ITGAL, ITGAM, ITGAV, ITGB1, ITGB2, ITGB3, JMJD6, LBP, LDLR, LEP, LEPR, LIMK1, LMAN2, LOC102723407, LOC102724971, LRP1, LTAP1, LYAR, LYN, LYST, MAPK1, MAPK3, MARCO, MBL2, MEGF10, MERTK, MESD, MET, MFGE8, MSR1, MST1R, MYD88, MYH2, MYH9, MYO10, MYO18A, MYO1C, MYO1G, MYO7A, NCF2, NCF4, NCK1, NCKAP1, NCKAP1L, NCKIPSD, NR1H3, P2RX7, P2RY6, PAK1, PEAR1, PECAM1, PIK3CA, PIK3CB, PIK3R1, PIK3R2, PIP4P2, PIP5K1A, PIP5K1C, PLA2G5, PLA2G6, PLCG1, PLCG2, PLD2, PLD4, PLPP4, PPARG, PRKCD, PRKCE, PRKCG, PRTN3, PTEN, PTK2, PTPRC, PTPRJ, PTX3, PYCARD, RAB11FIP2, RAB14, RAB20, RAB27A, RAB31, RAB34, RAB39A, RAB5A, RAB7A, RAB7B, RAC1, RAC2, RACK1, RAP1A, RAPGEF1, RARA, RHOBTB1, RHOBTB2, RHOG, RHOH, RUBCN, SCARB1, SFTPA1, SFTPD, SH3BP1, SIRPA, SIRPB1, SIRPG, SLAMF1, SLC11A1, SNX3, SOD1, SPACA3, SPG11, SPHK1, SPON2, SRC, SRPX, STAP1, SYK, SYT11, SYT7, TAFA4, TGM2, THBS1, TICAM2, TLR2, TLR4, TM9SF4, TMEM175, TNF, TREM2, TREX1, TUB, TULP1, TUSC2, TXNDC5, TYRO3, TYROBP, UNC13D, VAMP7, VAV1, VAV2, VAV3, WAS, WASF2, WASL, WIPF1, WIPF2, WIPF3, XKR4, XKR5, XKR6, XKR7, XKR8, XKR9, YES1
